Paper: PMC2797085
Source: Rummagene, which extracts columns of genes from supplementary tables. Genes are given as human symbols even where the study used another organism, and not in the table's order.

Column: pcbi.1000641.s008.xls-Multifactorial_diseases-Name
Caption: no causal gene was identified, and analyzed our top-10 predictions in each case (Suppl. **Table S2**)  PRINCE's causal gene predictions for Prostate Cancer, Alzheimer's Disease and type 2 Diabetes.(0.04 MB XLS)  Click here for additional data file
Genes (58): RAD50, MAP3K13, BACE2, NBN, IAPP, CALM3, FLNA, HNF1A, NAE1, RET, MTM1, WRN, BRCA1, CLU, PLN, YWHAB, APBB3, MAFA, APOE, POR, GATA5, DMPK, CD93, TP53, SLC2A2, PRNP, GAPDH, PTPN1, PATZ1, APOC2, CDKN2A, PMS2, ASAH1, ATM, GUSB, APBB1, NEUROD1, APBB2, APLP2, F12, ERCC2, NCOA3, CDK5, MRE11, PCCB, CEBPB, HNF4A, EXO1, CST3, CCNE1, BRIP1, BSCL2, BLMH, HSD17B10, GNAS, HADHB, BMP7, SHC1
